Gene lists read by software from the paper's tables and supplementary files (Rummagene). Names were converted to human gene symbols, whatever the organism studied; row order is not kept.

Genes (98): BANK1 BCL6 BECN1 BLK BLTP3A C1QA C2 C3 C4A C4B CCR7 CD14 CD40LG CD44 CGAS CR2 CXCL10 CXCR4 CXCR5 DEF6 DNASE1 DNASE1L3 ETS1 FCGR2A FCGR2B FCGR3B FLT3LG GRIN2B ICOS IFI16 IFIH1 IFNA1 IFNA17 IFNAR1 IFNB1 IFNG IKZF1 IKZF3 IL10 IL12A IL12B IL18 IL4 IRAK4 IRF5 IRF7 IRF8 ISG15 ITGAM JAZF1 KCNH6 LILRB1 MAPK1 MFGE8 MX1 MYD88 NCF2 NFKB1 OAS3 PDCD1 PQBP1 PRDM1 PTPN22 PXK RASGRP3 SDC1 SLC15A4 SPINK5 SPP1 STAT1 STAT2 STAT4 STING1 SWAP70 TBK1 TGFB1 TLR1 TLR2 TLR3 TLR4 TLR5 TLR7 TLR8 TLR9 TMEM39A TNF TNFAIP3 TNFRSF1B TNFRSF4 TNFSF13 TNFSF4 TNIP1 TREM2 TREML4 TREX1 TREX2 TYK2 ULK1
Column: pone.0198325.s005.xlsx-S2_Table-S2_Table_Gene_Annotaiton_for_the_SLE_Signature
Caption: of the genes enriched in SLEmetaSig100 are displayed in Fig 1 and summarized in **S2 Table**  Gene annotation for the SLE signature.(XLSX)  Click here for additional data file

Paper: PMC6033382
